Gene lists read by software from the paper's tables and supplementary files (Rummagene). Names were converted to human gene symbols, whatever the organism studied; row order is not kept.

Genes (528): VAV1 CNTFR HSP90AB1 NOX1 RAC3 CD22 IL16 ULBP2 C8G PTGDR2 IL23A GLP2R BMP4 CHGA THRB GCG MAPT SEM1 PIK3R5 TGFA CMKLR1 BMP2 HLA-DRA CD19 CXCL8 VDR CCR5 TCF7L2 TNC VCAM1 FCGRT SST COLEC12 CSF3R CD247 CSRP1 TNFSF15 SEMA3B CD1D TLR1 ACVRL1 LCN12 CCL3L1 NDRG1 NFAT5 OLR1 BMPR1A CCL20 FAM3D LIFR CD14 PRKCG FGF7 ACVR2B HSPA1A OGN PRKCA TNFSF14 PLAUR PPBP TNFRSF10C DEFA6 CXCL13 LGR5 VIM CDK4 PGF TAFA5 CYBB S100A14 HSPA1B RBP2 TYROBP CXCR6 LTB PPARD FGFRL1 EGFR RNASEL TNFRSF13C HSPA6 CDC42 VGF IL36R CCL28 NR2C1 RORA IL6 PDGFB GHR CXCL11 BST2 ADIPOQ BACH2 GBP2 RSAD2 PLXNC1 ITGAL NPR1 CD3G INHBA SEMA4D CD48 PIK3R1 TFR2 LYZ IL17D BLNK TG WFDC2 PCSK1 HLA-DOA NFATC1 TNFRSF19 CACYBP FCGR3B LEAP2 NOX4 CTSS CCL19 HLA-DRB1 INHBB TLR3 HLA-DQA1 IL1R1 NR3C2 GDF11 CYLD CD3E FOS PLXNB1 NEO1 PGRMC2 LTBP2 FGFR1 HNF4G PDGFD HDGFL3 NOD2 ILK GZMB S1PR1 CTSG TNFSF9 CRIPTO ARRB1 APOD LIF MX2 VIPR1 PLA2G2A LEPR IDO1 ADRM1 DLL4 LGMN RORC CD79B CCL2 KLRD1 INSR HMGB1 TNFSF13B NR1H4 CXCL2 GUCA2A BTC FGFR2 SSTR1 F2RL1 CD86 PRKCB TNFRSF12A MET GRK2 CD79A ARG2 SERPIND1 IL18R1 NR0B2 ARTN NMB TNFRSF9 CSF3 CXCL1 BMP5 PPIA FGF13 IGF2 PTGER2 CXCL10 VIP ISG15 DEFA5 MUC4 NGFR S100A3 RBP5 AGT ICAM1 S100A9 ULBP3 TGFBR3 GAL GREM2 EDNRB HLA-DPB1 SLC22A17 CLEC11A PTGER4 DUOX1 APOBEC3C PSMC2 SOCS1 NPR3 PLCG2 NRP2 PDGFRB CCL21 NFKBIA HMOX1 IL6R TRPC4AP TNFSF10 CCL15 KRAS PIK3CD TNFRSF25 STC2 SECTM1 ITK IL33 FCGR3A SEMA5B TNFRSF10A SEMA6A SFTPA2 BMP8A SPP1 DEFB1 NENF CYSLTR1 CXCL6 KCNH2 IL1RN GPER1 MASP1 LRSAM1 SYTL1 CRLF1 PPP3CB SEMA6D INPP5D CXCR2 IL27RA RBP4 DKK1 EDN3 LTB4R2 IL20RA UNC93B1 PDF PTGDR LGR6 KL ZC3HAV1L RETNLB RIGI TNFRSF4 CLCF1 MYDGF PLXNA3 TNFSF12 GMFG WNT5A MMP9 CR2 IL18 GRAP2 AKT3 CHP2 LTB4R TLR8 EREG VEGFA ACVR1C AR IL6ST LCN15 TEK SAA1 RARB ADA2 MC1R ANOS1 CD209 PTK2B S100A2 NR2F1 SEMA4G TUBB3 PROCR FGF18 CMTM4 PYY CD28 STC1 PPP4C SLIT2 SCG2 SORT1 FAS NR1D1 SBDS PLCG1 SLC11A1 PTPRC PLAU R3HDML FGFR4 OASL SEMA7A KITLG EBI3 SAA2 LYN GMFB APLN SDC4 ESM1 LTBP4 HDGF FABP2 CCL24 CCRL2 CHP1 OSM AQP9 TLR7 IL2RB CD72 HLA-DQA2 CCL4 IL1B PPARG CCL3 TPM2 GNAI1 CD4 PF4 REG1A B2M PLXNA2 S100B HLA-DMB IL10RB FCGR2B NRP1 IL1R2 BMP6 TNFRSF10B CD8A EDN2 PLXNB3 HCST SLC29A3 CCN3 FPR1 S100A11 IRF3 LMBR1 ACKR1 ELN TFRC PDGFRA CCL8 PLXNA1 HLA-DPA1 HLA-DOB ROBO3 NR5A2 NCOR2 MMP12 MDK MUC5AC CCL5 SEMA3G IFITM1 PROC PTGDS AHNAK PPARA NR6A1 HCK OXTR CXCL12 CD3D CMTM8 PDIA2 IL24 C3 IL1RAP CHGB IL15 CMTM7 BTK PTGFR CSF2RB SHC2 PI3 NCK1 CSF1R IL4R MANF CTLA4 PTN RARG TAP1 ELAVL1 CCL18 CSF1 IL11 S100P TRIM27 HLA-E SSTR5 IL1A OGFR A2M TNFSF4 BMP3 RFXAP TNFRSF1A LTF PGC CRABP2 AEN ACKR3 CCL11 TNFRSF11A AREG NR4A3 CXCL3 CAT LGR4 MIF RBP1 CD70 HFE GPI HRAS EDNRA SDC2 HSPA8 CD320 PSMD14 INSL5 SEMA4F ANGPTL1 ANGPT1 CCL13 BIRC5 ISG20 SOS2 AMH FABP4 SEMA3C BMP8B TKFC C3AR1 BMP7 RASGRP1 TNFSF11 DUOX2 JAG2 IL17RB SEMA3F TNFRSF11B SPINK5 CARD11 PTGER3 CD8B PML FPR2 ERAP1 IL3RA IL11RA BID ACVR2A AZGP1 PLAAT4 CTF1 ROBO2 PDGFRL FGF19 RASGRP3 UMODL1 TAPBPL GDF15 PIK3CG IL10RA SEMA3D ADM2 TNFRSF17 SLC40A1 OSGIN1 NRG1 FABP6 IFNGR1 TNFSF13 DES RAC2 HSP90AA1 F2R HLA-G CCR7 BCL10 UCN3 LCN2 CXCL5 CXCL16 FGF2 NR3C1 RXRA HSPA2 MICB MAPK3 PI15
Column: 12920_2021_966_MOESM1_ESM.docx-0-Gene_Name
Caption: Based on a differential methylation analysis using ChAMP, we screened 40,936 DMPs (2**1**)  Additional file 1. Supplementary table 1. Immune-related DEGs for CRC. Supplementary table 2. The screened pairs of DMPs and IR-DEGs by Spearman correlation analysis. Supplementary table 3. Tumor-infiltrating immune cells correlated with the risk between normal and cancer

Genes (57): S100P SDC2 S1PR1 RASGRP3 NR3C2 SLIT2 LEPR SERPIND1 CD1D CCL8 BMP3 IL23A CD86 HLA-DOA EREG RORC AZGP1 DEFA6 PTGFR NR3C1 S100A11 CCRL2 MET BMP4 CD8A BACH2 SST MAPT PDGFRA CCL2 IL16 CCL20 RBP1 NFATC1 NR1H4 CNTFR RARB CCL11 INPP5D GHR PI15 HSPA1A IFITM1 VIM BMP2 SCG2 LIFR PIK3R5 PDGFD IL1RN CCL13 SLC22A17 TRPC4AP CARD11 PI3 PGC BST2
Column: 12920_2021_966_MOESM1_ESM.docx-1-IR-DEGs

Paper: PMC8080337
